Paper: PMC10552320
Source: Rummagene, which extracts columns of genes from supplementary tables. Genes are given as human symbols even where the study used another organism, and not in the table's order.

Column: 13148_2023_Article_1570.nxml--Gene_symbol
Caption: penalized logistic regressions, LASSO and Elastic net, were fitted to the complete list of **2**  20 biomarkers selected for the validation phaseGCKRGALNT9IDH2WARSNOSIPCENPARDXUPF3APCDHG gene clusterZNF498RNF43lncRNALOC648987lncRNAENSG00000249966LDB2EIF2C2PNPLA3
Genes (13): AGO2, CENPA, GALNT9, GCKR, IDH2, LDB2, NOSIP, PNPLA3, RDX, RNF43, UPF3A, WARS1, ZSCAN25

Column: 13148_2023_1570_MOESM1_ESM.docx-6-Gene_symbol
Caption: for the detection of CRC and AA was evaluated in an independent cohort of **1**  Additional file 1. Details about the bioinformatics preprocessing of methylation microarray data for biomarker discovery. Details about biomarker discovery analysis and robust biomarker prioritization. PCR conditions and primers for biomarker evaluation and validation in individual serum samples. Decision rules derived from the final models for de detection of colorectal advanced neoplasia. Table S1. Epidemiological and clinical data of patients with other tumors (n = 16). Table S2. Description of cfDNA pooled samples. Table S3. Primers, PCR conditions, and amplicon details for biomarker evaluation by pyrosequencing. Table S4. Description of the CpG candidate biomarkers obtained after the epigenome-wide methylation analysis. Fig. S1. ROC curve analysis for the 26 candidate biomarkers and SEPT9 for NN versus AN classification in the biomarker evaluation cohort (n = 48). Fig. S2. ROC curve analysis for the 20 selected biomarkers and SEPT9 for NN versus AN classification in the model validation cohort (n = 105)
Genes (17): AGO2, CENPA, GALNT9, GCKR, HOMER2, IDH2, LDB2, NAA60, NOSIP, PNPLA3, PRDM16, PRR5, RDX, RNF43, UPF3A, WARS1, ZSCAN25
